Paper: PMC7611179
Gene lists read by software from the paper's tables and supplementary files (Rummagene). Names were converted to human gene symbols, whatever the organism studied; row order is not kept.

Column: v1.xml-Table_3-Unnamed_0
Genes (9): CCND1, AXIN2, APC, FOSL1, WNT5A, WNT11, CTNNB1, SFRP2, SFRP1
